Paper: PMC5867598
Gene lists read by software from the paper's tables and supplementary files (Rummagene). Names were converted to human gene symbols, whatever the organism studied; row order is not kept.

Column: AV2018-7863412.nxml--Gene
Caption: extracellular exosome, extracellular region, extracellular space, hemoglobin complex, and blood microparticle (P < 0.001, **Table 9**)  Overlapping EV proteins from HIV+ and HIV− samples, LC/MS/MS analysisABCB1ANXA8ASIC1ASIC2AUTS2AZU1BCAT1BRD4CCL5CEACAM8CFHCHIT1CLDN7COL16A1CPB2CRADDCTSGCYP4A11DEFA1DNAH17DUSP9EIF4A1ELANEFARP1GDF15GNA12GNL1GRIN2AHAAOHALHBA1HBBHBDIGKCLGALS3MEF2CMLLT4MPOMRC2MYBPC3NCAM1NKTRNUP93PDE1CPDLIM5PIK3R1RAB31RAP1GAPREG1ARNASE2RNASE3RPS14RUNX2SHBGSLC22A5SLC6A6TACC2TAF6LTNIKTRAPPC12TRIM58WNT2BWNT6
Genes (62): ABCB1, AFDN, ANXA8, ASIC1, ASIC2, AUTS2, AZU1, BCAT1, BRD4, CCL5, CEACAM8, CFH, CHIT1, CLDN7, COL16A1, CPB2, CRADD, CTSG, CYP4A11, DEFA1, DNAH17, DUSP9, EIF4A1, ELANE, FARP1, GDF15, GNA12, GNL1, GRIN2A, HAAO, HAL, HBA1, HBB, HBD, LGALS3, MEF2C, MPO, MRC2, MYBPC3, NCAM1, NKTR, NUP93, PDE1C, PDLIM5, PIK3R1, RAB31, RAP1GAP, REG1A, RNASE2, RNASE3, RPS14, RUNX2, SHBG, SLC22A5, SLC6A6, TACC2, TAF6L, TNIK, TRAPPC12, TRIM58, WNT2B, WNT6
